Paper: PMC7229301
Gene lists read by software from the paper's tables and supplementary files (Rummagene). Names were converted to human gene symbols, whatever the organism studied; row order is not kept.

Column: bonejointres-09-130.nxml--Gene
Caption: for blood, and beta-1,3-galactosyltransferase 6 (B3GALT6) (PTWAS < 0.001, FCmRNA = 2.221 for blood) (**Table IV**)  Common genes identified by comparing the gene ontology and pathway enrichment analysis results of transcriptome-wide association studies and messenger RNA expression profiles for knee osteoarthritisGTF2E1HLA-DRB1RRAGDPDE3ASERPINA5RGS19B3GALT6BHLHE40KCNAB1NDUFB2SPON1BFSP1CAMK2N1CAPZBDOCK10FSTL1GM2AZKSCAN4ZSCAN16PLIN2AFAP1L2TMEM107RAB31
Genes (23): AFAP1L2, B3GALT6, BFSP1, BHLHE40, CAMK2N1, CAPZB, DOCK10, FSTL1, GM2A, GTF2E1, HLA-DRB1, KCNAB1, NDUFB2, PDE3A, PLIN2, RAB31, RGS19, RRAGD, SERPINA5, SPON1, TMEM107, ZKSCAN4, ZSCAN16
